Paper: PMC10530689
Source: Rummagene, which extracts columns of genes from supplementary tables. Genes are given as human symbols even where the study used another organism, and not in the table's order.

Column: ijms-24-13752.nxml--Label_Genes
Caption: miRNAs and TFs results for TF-gene-miRNA were provided in Table 2, Table 3 and **Table 4**  TF information in the TF–gene–miRNA co-regulatory networkWRNIP1ZNF384RESTDMAP1ATF3TRIM22ZNF589SP7CBFBELF3
Genes (10): CCDC69 CLEC2B COL1A2 IFI27 LAMP3 MAF NMI PDE4B SLC1A4 SNTB2

Column: ijms-24-13752.nxml--Label_TFs
Caption: miRNAs and TFs results for TF-gene-miRNA were provided in Table 2, Table 3 and **Table 4**  TF information in the TF–gene–miRNA co-regulatory networkWRNIP1ZNF384RESTDMAP1ATF3TRIM22ZNF589SP7CBFBELF3
Genes (10): ATF3 CBFB DMAP1 ELF3 REST SP7 TRIM22 WRNIP1 ZNF384 ZNF589
